Source: Rummagene, which extracts columns of genes from supplementary tables. Genes are given as human symbols even where the study used another organism, and not in the table's order.

Genes (20): AKAP13, ATP2B1, C11orf68, CDC42BPA, CDK14, EP400, GORASP2, LCP1, MYO9B, PALLD, PPM1G, PPME1, PTPRA, SCRIB, SLC38A1, SRRM2, SUB1, TRIP12, YTHDC1, ZCCHC17
Column: pharmaceuticals-16-00037.nxml--Downregulated_DEPs_Top_20
Caption: 123 were down-regulated (Figure 2D). The top 20 differentially expressed phosphoproteins (DEPs) were displayed (**Table 1**)  Top 20 differentially expressed phosphoproteins (DEPs)ProteinsEIF4G1MED1CD44STAT3RALGPS2MICAL3AHNAKSLKLARP6FAM234ARUNX1BASP1CAMK2GARHGAP21PRRC2CTXLNG

Genes (16): AHNAK, ARHGAP21, BASP1, CAMK2G, CD44, EIF4G1, FAM234A, LARP6, MED1, MICAL3, PRRC2C, RALGPS2, RUNX1, SLK, STAT3, TXLNG
Column: pharmaceuticals-16-00037.nxml--Unnamed_5

Paper: PMC9864417
